Paper: PMC11319987
Source: Rummagene, which extracts columns of genes from supplementary tables. Genes are given as human symbols even where the study used another organism, and not in the table's order.

Column: tcr-13-07-3678-supplementary.pdf-0-Unnamed_0
Genes (33): ACVR1B, ALOX12B, ALOX15B, ALOXE3, ATG13, ATG16L1, ATG3, ATG4D, ATG7, BAP1, BECN1, BID, CDKN2A, CDO1, EGFR, ELAVL1, GABARAPL1, GABARAPL2, MAP1LC3A, MAPK1, MAPK14, MAPK3, MAPK8, MAPK9, MYB, PRKAA1, PRKAA2, SNX4, SOCS1, ULK1, ULK2, WIPI1, WIPI2

Column: tcr-13-07-3678-supplementary.pdf-0-Unnamed_1
Genes (33): AGPAT3, ARRDC3, ATP6V1G2, CEBPG, CXCL2, DRD4, DRD5, EIF2S1, FTL, GDF15, GPT2, HAMP, HAVCR1, HERPUD1, HSD17B11, IL33, IL6, KLHL24, LURAP1L, MAFG, MAP3K5, PSAT1, RELA, RGS4, SETD1B, SLC2A1, SLC7A5, TRIB3, TUBE1, VEGFA, XBP1, ZFP69B, ZNF419

Column: tcr-13-07-3678-supplementary.pdf-0-Unnamed_2
Genes (32): AURKA, BACH1, CAPG, DNAJB6, EIF2AK4, FBXW7, GABPB1, HBA1, HIC1, HNF4A, IDH1, LONP1, MIOX, MTDH, NGB, NNMT, PANX1, PCK2, PLIN4, PRDX1, RIPK1, RRM2, SIRT1, SLC1A4, SLC2A12, SLC2A14, SLC2A8, SP1, STMN1, TFAP2C, TXNIP, YWHAE

Column: tcr-13-07-3678-supplementary.pdf-1-ACSL3
Genes (15): ABCC1, ACSF2, FADS2, G6PD, GOT1, HMOX1, IREB2, KEAP1, NFE2L2, NOX1, NQO1, PEBP1, PGD, SLC1A5, ZEB1

Column: tcr-13-07-3678-supplementary.pdf-1-PLIN2
Genes (13): CHMP5, CHMP6, DUOX1, DUOX2, FLT3, LAMP2, NOX5, NRAS, PIK3CA, PROM2, SCP2, VDAC2, ZFP36

Column: tcr-13-07-3678-supplementary.pdf-1-TGFBR1
Genes (14): ANGPTL7, ANO6, ASNS, DDIT3, DDIT4, EPAS1, HIF1A, HILPDA, HMGB1, IFNG, JDP2, LPIN1, SELENOS, TSC22D3

Column: tcr-13-07-3678-supplementary.pdf-1-SLC2A3
Genes (15): ALB, BNIP3, CAV1, DUSP1, GCH1, GPX2, HRAS, MT3, NCF2, NOS2, OXSR1, SLC2A6, SRXN1, TXNRD1, UBC

Column: tcr-13-07-3678-supplementary.pdf-1-VLDLR
Genes (14): ATF3, ATG5, ATM, CYBB, EGLN2, KRAS, NOX3, NOX4, SLC38A1, TF, TFR2, TLR4, TNFAIP3, YY1AP1
